Paper: PMC7015413
Source: Rummagene, which extracts columns of genes from supplementary tables. Genes are given as human symbols even where the study used another organism, and not in the table's order.

Column: pone.0228964.s003.xlsx-Sheet2-AGMO
Caption: comparison, 79 positive selection regions were obtained, which covered 111 genes (Fig 4 and **S3 Table**)  Positive selection genomic regions and genes for JJ vs. YD ducks.(XLSX)  Click here for additional data file
Genes (24): FCHO2, MYOF, TNPO1, PALM2AKAP2, KDM3B, TM4SF4, MYO3B, ZBTB33, GHR, ITPR2, PDPK1, NR2C2, ARHGEF3, PLEKHA3, RHBDL3, XAF1, KCNN2, JAKMIP2, FGD5, CA10, GFRA3, TYRP1, IL21R, IL17RD

Column: pone.0228964.s004.xlsx-Sheet2-AGMO
Caption: comparison, 76 positive selection regions were obtained, which covered 120 genes (Fig 5 and **S4 Table**)  Positive selection genomic regions and genes for JJ vs. BD ducks.(XLSX)  Click here for additional data file
Genes (28): TNPO1, KCNN2, TM4SF4, ASB5, JAKMIP2, MYOF, PTPN5, PCCB, SMOC2, PLEKHA3, PTCH1, TRPC4, TYRP1, GHR, SLC6A6, GLRA3, KITLG, GLRA2, FGD5, NR2C2, NXPH1, KDM3B, MAST4, ITPR2, SPTLC3, HS3ST5, ZBTB33, GFRA3

Column: pone.0228964.s004.xlsx-Sheet2-ATP1B4
Genes (7): PPP2R3A, ITPR2, TTC6, SPATA4, TTC33, EGR1, FANCC
